Paper: PMC2946543
Source: Rummagene, which extracts columns of genes from supplementary tables. Genes are given as human symbols even where the study used another organism, and not in the table's order.

Column: 10545_2010_Article_9104.nxml--Protein_abbreviation
Caption: acid oxidation (FAO) is the principal pathway for oxidation of FAs (Kunau et al. **1**)  Characteristics of the mitochondrial beta-oxidation deficienciesOCTN2?CPT1ACACTCPT2VLCADMCADSCADLCHADLCKAT2p23SCHADMCKATETFDHETFαETFβDECR1
Genes (9): ACADS, ACADVL, CPT1A, CPT2, DECR1, ETFDH, HADHA, SLC22A5, SLC25A20
